Paper: PMC8357784
Gene lists read by software from the paper's tables and supplementary files (Rummagene). Names were converted to human gene symbols, whatever the organism studied; row order is not kept.

Column: 41467_2021_24981_MOESM5_ESM.xlsx-Fig5B-Gene; 41467_2021_24981_MOESM5_ESM.xlsx-Fig5C-Gene; 41467_2021_24981_MOESM5_ESM.xlsx-Fig5D-Gene; 41467_2021_24981_MOESM5_ESM.xlsx-Fig5E-Gene
Genes (8): GZMA KLRD1 MYBL1 PRF1 S1PR5 SH2D1B TBX21 TGFBR3

Column: 41467_2021_24981_MOESM5_ESM.xlsx-Fig5C-ensembl; 41467_2021_24981_MOESM5_ESM.xlsx-Fig5E-ensembl
Genes (9): C1orf21 GZMA KLRD1 MYBL1 PRF1 S1PR5 SH2D1B TBX21 TGFBR3
